Paper: PMC9232580 (part 4 of 4)
Source: Rummagene, which extracts columns of genes from supplementary tables. Genes are given as human symbols even where the study used another organism, and not in the table's order.

Column: 41467_2022_31388_MOESM16_ESM.xlsx-Hamster-regulatoryGene
Caption: conserved TFs were identified for microglia functions such as SPI1 and IRF8 (Supplementary Data **13**)  Supplementary Data 13
Genes (16): ST18, SFPQ, CSDE1, NFIA, SUB1, CCDC88A, JUN, MEF2C, MAF, ATF4, SON, ZFP36L1, ZNF706, FOS, NFE2L2, ZEB2

Column: 41467_2022_31388_MOESM16_ESM.xlsx-Hamster-targetGene
Caption: conserved TFs were identified for microglia functions such as SPI1 and IRF8 (Supplementary Data **13**)  Supplementary Data 13
Genes (285): VCP, MACF1, PSENEN, SRP14, EEA1, RPL32, SMAP2, IVNS1ABP, RPS8, TMTC2, EIF3J, CLTC, FUS, PTMA, RGS2, SLC1A3, DOCK4, RPS23, HINT1, HNRNPM, ZEB2, NDUFB7, CCT2, RPS27A, SEC11A, ATP6V1G1, ARPC1B, RPL37A, SRRM1, BLOC1S1, TCF4, GLUL, SRSF5, HSP90AB1, DYNLRB1, FAM120A, TCF25, CAPZB, ITM2B, PAPOLA, FKBP5, RAB2A, SAMD12, PUM2, KLF3, HNRNPD, RTF1, MTDH, NDUFB11, FAU, SNX13, TPT1, CADM2, PHIP, SMDT1, PICALM, CTNNB1, PIAS1, SLC25A4, RPS9, SLC4A7, VDAC2, MYCBP2, PCDH9, LUC7L3, NDUFS7, RAD21, RPL34, AHSA1, PAFAH1B1, DAD1, TECR, P4HA1, DNAJA1, PPIA, NFE2L2, RAB1A, CCDC88A, PSMB1, BRD2, HSPA8, DDX5, CLK1, FRMD4A, CELF2, MTSS1, RPL3, OAZ1, YPEL5, ADAM10, HSPA5, GGNBP2, CDC42, RPL36, NFKBIA, DDIT4, MYH9, CAPZA1, RPS26, CCT4, RBM39, SMARCA5, HNRNPL, RPS27, KRTCAP2, GNAS, UBXN1, SEC61B, HNRNPU, ARL6IP1, RPL10A, TNRC6A, SRRM2, EEF1B2, PFDN2, RAP1A, CLTA, PPP1R9A, JUN, TXNIP, ARPC2, TMBIM4, HNRNPK, PRDX2, PTP4A2, SAT1, TSPAN3, PFDN5, RPL12, PPP1R12A, G3BP2, TMEM147, LMBRD1, NUCKS1, PLEKHO1, TMEM60, DDX3X, EIF5, EMC7, RDX, SF1, BTG1, APOE, UQCRB, CFL1, SRGAP2, YWHAG, SNX3, NDUFB4, ATRX, SFPQ, CCT8, NDUFS8, TUBB, RAC1, RPS11, HSP90B1, CD83, SERF2, CKB, SEC62, ZFP36L1, TMEM59, RPS4X, HNRNPH3, PSMA6, SRSF11, ARF1, MATR3, TUBB4B, SRSF10, DUSP1, RPS13, RPS5, NDUFA12, SSR3, GABARAPL2, ATP8A1, GPX1, ATP2C1, CCDC47, PSMB4, ZFR, MYL6, ATP2B1, ELMO1, RPS12, RGS10, ACTB, RPL5, NDUFA11, PAIP2, FRMD5, ARHGAP21, RPL26, SALL1, ARGLU1, TM9SF2, RPL36AL, PSMA7, SRSF7, RPS3, PIK3R1, PPIB, TM9SF3, PDIA3, BRI3, SF3B1, EIF2S2, IMMT, ARL6IP5, NDUFS4, SKIL, C1QB, PRPF40A, SLC38A2, RPS10, PA2G4, CYBA, UBB, CALM2, UBA52, MDH1, CSNK1A1, PSMB2, THOC2, RPL22, ATP1A1, ZNF706, RPS18, PPP3CA, SLC8A1, WSB1, GNAI2, SUB1, NEDD8, TMBIM6, PNISR, PNN, COX8A, TIA1, RBPJ, ADD3, AFTPH, MAT2A, CHD7, C1QC, DDX39B, TIMP2, BCLAF1, RPS15, EEF1A1, VAV3, ZRANB2, EGR1, ARID4A, SPRED1, SMARCE1, EP300, CSDE1, NPTN, MBNL1, MSL1, NIPBL, EIF3H, GOLGB1, ATF4, DOCK10, MAF, PSMD14, YWHAE, VMP1, HNRNPA2B1, ATP1B1, KMT2E, RTN4, CAPRIN1, PRKAR1A, BRD4, RPS19, MEF2C, ZFAND5, SERBP1, RBX1, PPIG

Column: 41467_2022_31388_MOESM16_ESM.xlsx-Pig-regulatoryGene
Caption: conserved TFs were identified for microglia functions such as SPI1 and IRF8 (Supplementary Data **13**)  Supplementary Data 13
Genes (23): ZFP36L2, CNBP, NR4A2, ELF1, MEF2A, FLI1, ZEB2, FOS, SPI1, NR4A1, FOSB, ST18, LITAF, IRF8, SFPQ, ATF4, ZFP36L1, HMGB1, EGR1, SON, MAF, NFE2L2, MEF2C

Column: 41467_2022_31388_MOESM16_ESM.xlsx-Pig-targetGene
Caption: conserved TFs were identified for microglia functions such as SPI1 and IRF8 (Supplementary Data **13**)  Supplementary Data 13
Genes (389): SEC11A, EEF1B2, PTPRC, P2RY13, SKAP2, TUBB, RPLP0, C1QA, CWC15, PSMC5, PSAP, SAT1, SRSF11, CCDC88A, SLC25A4, PTP4A2, CTSA, SAMSN1, SPI1, RRBP1, DOCK10, RABAC1, ATP2B1, SOD1, EIF3H, COTL1, NDUFA8, NDUFB11, SERBP1, AIF1, TYROBP, HM13, SDHB, DUSP6, RAB7A, ATP1B1, RGS2, CTSS, HNRNPH1, KDELR1, ZFP36L1, BRD2, CTSZ, INPP5D, CD83, RBX1, HEXB, TBCB, NCF4, RPS21, GAPDH, NFE2L2, ITGB2, SRSF5, MEF2C, VPS29, C3, RGS1, EEF2, RPL18, CSTB, SNW1, SEC11C, LAPTM5, RPL8, PPP1R12A, EIF3K, NR4A1, DYNLL1, TPM3, NPC2, RPL27, C1QC, CIRSR, M6PR, ZCRB1, RAB8B, TAX1BP1, TSC22D3, FGL2, SSR3, FAM32A, NDUFB4, U2SURP, BRD4, MSN, BTG2, PNISR, LPCAT2, BIN1, TM9SF2, PLD3, SLC25A5, LGMN, RAN, SERP1, PPT1, GMFG, G3BP1, WASF2, SUCLG1, MBNL1, RPS17, SRSF10, FCGRT, PPP2R5C, CST3, EEF1D, HNRNPU, CTSB, ITM2B, GNAS, TCF25, P2RY12, PSMA6, ERP29, SLC4A7, DDX3X, SLC7A7, KRTCAP2, ACTG1, SPCS1, MYL6, GM2A, SRRM1, UNC93B1, CDC42, HAVCR2, GPR34, RHOA, MEF2A, IFNGR1, CLTA, PREX1, ADAM10, NDUFA12, JAK1, NONO, PCNA, TNFAIP8, C1QB, RPS3A, ELF1, CALM1, PLEK, DDIT4, CREG1, RAB1A, CD74, OSTF1, RPS6, NR3C1, AXL, SUMO1, IRF8, BCAP31, ARHGAP12, RPL5, NFKBIA, TECR, TAGAP, FMNL1, SPRED1, CTSC, HSBP1, FKBP5, RAP1A, NCKAP1L, SAMD12, SRSF7, FMNL3, DNAJA1, PNRC2, EPB41L2, HNRNPA2B1, HNRNPM, IL6R, CTNNB1, TMBIM6, SRSF3, ATP6V0B, HSP90AA1, ID2, ACTR3, TPT1, NAGA, PEA15, TLN1, SRI, HSPD1, RGS10, MAT2A, NDUFS7, JMJD1C, RAB2A, NDUFB7, WDR1, CYBA, DAD1, TXNIP, SSR2, PSMA7, LCP1, RPL35, RPLP2, COPS2, RPL26, GALNT1, LITAF, LAMP1, LIPA, SLC25A3, DDX39B, ITGB1, ARID4A, TSPAN3, RPS5, CANX, ERP44, SKIL, SH3BGRL, COX6C, APBB1IP, ARPC2, FRMD4B, TRAM1, SLC38A2, KLF2, GOLGB1, CSF1R, ZFP36L2, ZFHX3, RPS3, ACTR2, IKZF1, VCP, MANF, DYNC1I2, COX4I1, DDX17, GGNBP2, RPL11, PLD4, TREM2, STX7, PNRC1, PSMB1, MCL1, MDH1, SNX3, PSMB4, CCND1, NR4A2, ACAP2, SDCBP, EIF4A3, BTG1, ABR, DHRS7, CCT2, RTF1, RPS20, COX7A2L, NDFIP1, HSPA8, SYNGR2, RABEP1, DUSP1, PTTG1IP, QKI, BRI3, TMEM59, PIAS1, PTMA, HERPUD1, FCER1G, ODC1, TM9SF3, PLEKHO1, SMARCE1, EIF1, KMT2E, EVL, NDUFA11, NDUFA13, ZFAND5, TMEM50A, CAPZA2, ATF4, PPP2CA, MTDH, ACTB, SLC1A3, RPS13, TMED9, APOE, GTF2B, RBM5, CAPZB, GPX1, PPP3CA, TGFBR2, TNFRSF1A, UBXN1, PDE3B, MAF, BZW1, ARPC5L, SRRM2, SDF2L1, SMAP2, SKP1, IL6ST, LMAN2, PSMD7, RPL7, EIF5B, CFL1, SSR1, CD14, EGR1, SFPQ, EIF3E, ETFB, CX3CR1, PMEPA1, CORO1A, NDUFC2, PRKCB, TCF4, RPN2, TMCO1, B2M, PDAP1, CD63, MGAT1, SSR4, HSPA5, RBM39, FUS, GNAI2, UBB, RPL3, VAPA, ALOX5AP, ASAH1, NDUFB10, RNF13, PABPC1, FLI1, RAC1, ATP6AP2, RBM25, WSB1, RPS4X, RIN2, RPS26, NEK6, NPM1, PNN, BIN2, NUCLEOLIN, PEPD, CALM3, PPIB, CD53, TIA1, ATP1A1, SEC62, GRB2, ARF4, PCMT1, DNAJB1, LAMP2, EIF4H, YWHAH, SF3B1, GADD45B, SEC61B, SF1, HNRNPH3, CNPY3, RPS27A, TALDO1, SIPA1, SYF2, ITM2C, ARPC5, CALR

Column: 41467_2022_31388_MOESM16_ESM.xlsx-Sheep-regulatoryGene
Caption: conserved TFs were identified for microglia functions such as SPI1 and IRF8 (Supplementary Data **13**)  Supplementary Data 13
Genes (11): ZFP36L1, CNBP, IRF8, FLI1, YBX1, ATF4, MEF2A, SPI1, SFPQ, SON, MEF2C

Column: 41467_2022_31388_MOESM16_ESM.xlsx-Sheep-targetGene
Caption: conserved TFs were identified for microglia functions such as SPI1 and IRF8 (Supplementary Data **13**)  Supplementary Data 13
Genes (257): TSPAN14, EP300, CTSS, QKI, SF1, ACTB, MAT2A, CSF1R, PPT1, SFPQ, TRAM1, NAGA, CST3, TUBB, PEA15, BLNK, KHDRBS1, MT-ND5, BCAP31, CTTNBP2NL, TLN1, NFKBIA, UBC, GNAI2, UNC93B1, COTL1, M6PR, MEF2C, CFL1, CALR, RPS19, TXNIP, TSC22D3, RPLP1, BTG1, MEF2A, ISCU, REEP5, HSPA8, EVL, RPS20, ARHGDIA, PNRC1, JMJD1C, RAB2A, PDIA6, YWHAB, LASP1, RPS5, LIPA, DPYSL2, CYBA, ITM2B, CD74, PRPF40A, RBM39, NR3C1, EPB41L2, MAT2B, GLUL, RPS27A, C1QA, SSR2, TMEM131, CD180, YWHAH, MBNL1, OS9, TMCO1, ARL6IP1, BRI3, PDIA4, ZFP36L1, PRDX2, PPIB, DUSP6, MYH9, HNRNPU, CTSB, APBB1IP, SERBP1, ATF4, COX4I1, SEPTIN7, PREX1, PTPRC, GNAS, RPS13, IL6R, PTBP1, PPP1R12A, CD14, USP9X, KMT2E, COX6B1, PTTG1IP, BIN2, TM9SF3, ARHGDIB, NCKAP1L, IRF8, RIN2, RPS21, ABR, SERF2, EIF1, SRRM1, CORO1A, SAT1, LAMP1, PTPN6, PDIA3, ITGB2, EIF5, ALOX5AP, IK, GRN, OAZ1, ATP2B1, MTDH, CTSA, RPS26, RBPJ, BRD4, PRKAR1A, DYNLL1, G3BP2, EEF2, PSME1, LMAN2, RPS23, RPS11, ACTR3, SEC62, LAMP2, INPP5D, RPL11, FAU, ATP1B1, RTN3, RPS8, SLC38A2, DDX17, FGL2, MAP7D3, TLR7, RSRC2, FRMD4B, SF3B1, C3AR1, TYROBP, P2RY12, SDCBP, RPL34, PLD4, HSP90AB1, AIF1, CALM1, CYRIB, ASAH1, IFNGR1, YBX1, TM9SF2, BIN1, GM2A, IL6ST, SSR1, EEA1, RPL8, MRFAP1, PCBP1, PAK2, PIK3R1, SRRM2, LAPTM5, LYN, PSMA6, VCP, CD37, GALNT1, SLC4A7, HSPA5, PPP2R5C, RPLP0, PPIA, RPL37A, CANX, EIF4G2, RPS17, DAZAP2, WASF2, BZW1, RPLP2, PTMA, GAPDH, HSP90B1, OSTF1, MSN, TMBIM6, RPS3, UBXN4, PTP4A2, RAC1, CLTA, RAB14, SNX3, RPL26, APOE, MYL6, P2RY13, ARHGAP12, CLTC, SPI1, PTAFR, RPN2, C1QC, CX3CR1, CD81, NUCKS1, HSP90AA1, TIPE2, CYTH4, NPC2, B2M, ACTR2, CD53, TREM2, ARPC2, LMBRD1, STX7, CTSC, SMAP2, SLCO2B1, EIF3H, PSAP, RPL32, GNB1, RGS10, KLF3, MACF1, LMO2, PACSIN2, RAB7A, RPL18A, GPR34, FCGRT, UBB, CREG1, TMCC3, LRP10, ATP6V0B, FLI1, C1QB, SRSF11, ATP6V1G1, GRB2, ZFAND5

Column: 41467_2022_31388_MOESM16_ESM.xlsx-Alpaca-regulatoryGene
Caption: conserved TFs were identified for microglia functions such as SPI1 and IRF8 (Supplementary Data **13**)  Supplementary Data 13
Genes (24): SFPQ, CSDE1, ATF4, ELK3, NFIA, ELF1, SUB1, ARID1A, ZNF706, MEF2A, IRF8, FLI1, IKZF1, LITAF, MEF2C, SPI1, ZFP36L1, ZEB2, EGR1, SON, HMGB1, TAX1BP1, ST18, KLF6

Column: 41467_2022_31388_MOESM16_ESM.xlsx-Alpaca-targetGene
Caption: conserved TFs were identified for microglia functions such as SPI1 and IRF8 (Supplementary Data **13**)  Supplementary Data 13
Genes (190): BCAP31, EIF4G2, PIK3AP1, IRF8, PSMD14, TSC22D3, PSAP, RNASEH2B, SUCLG1, PEPD, MSL1, CYFIP1, NOP10, PNRC1, MRFAP1, RPS18, OAZ1, MBNL1, LMAN2, EIF4E, TMTC2, PRPF38B, RAB7A, INPP5D, CSF1R, LAPTM5, HNRNPM, NDUFB11, TSPAN3, RAB2A, RPS9, RBPJ, MAP7D3, EIF4H, IFNGR1, RPL26, CSNK1A1, SAMD12, PMEPA1, FCGRT, ATP6AP2, SRGAP2, HEXB, EVI2A, P2RY12, TRA2B, VPS29, FAU, ARHGAP12, EIF3H, LPCAT2, CCND1, BLOC1S1, TGFBR2, GATM, RHOA, ACTB, AIF1, PTPRC, EEF2, SFPQ, SF3B1, CALM2, C1QA, CCDC88A, TNFRSF1A, HPGDS, CTSC, SIPA1, SPCS2, RSRC2, KLF2, GAPDH, ARPC2, PSMC2, FAM120A, CACYBP, TM9SF2, ARPC5L, PIK3R1, BASP1, GOLGB1, GPX4, ASAH1, STX7, DOCK4, SKIL, TM9SF3, IKZF1, CREG1, KRTCAP2, MEF2A, EPB41L2, ID2, RPL18, FGL2, SLC8A1, VCP, VAV3, DDX39B, USP9X, PA2G4, CTNNB1, UNC93B1, ATP2B1, MATR3, RAD21, CFL1, PPP1R12A, RPS27A, ADAP2, SMARCA5, IL6R, ARL6IP1, ARHGAP21, YPEL5, TLN1, COTL1, CCT5, CD14, SLC7A8, SLCO2B1, DAZAP2, NFE2L1, PPP2R5C, NIPBL, EIF1, GNAI2, PCDH9, RNF13, C3, TREM2, PDE3B, PRKCB, LYN, TMED9, CHD7, RGS1, EIF3D, EIF3F, SEC11A, MAPRE1, VMP1, EVL, ADCY7, SNX13, EEA1, PSMB4, ZFP36L1, PDIA4, JAK1, HINT1, MTSS1, OSTC, ADD3, CADM2, ENTPD1, DDX5, LITAF, IRF2BP2, BIN2, RPS10, PREX1, RAC1, C1QB, VDAC1, RPL3, CLTC, CTSA, QKI, FMNL3, RAB31, FRMD5, TCF4, CHMP2A, NAGA, MSN, EP300, RPS19, ARID1A, CDC42, TMCC3, PLEK, CX3CR1, MEF2C, U2SURP, PICALM, RABEP1, CTSB, ITM2B

Column: 41467_2022_31388_MOESM16_ESM.xlsx-Mink-regulatoryGene
Caption: conserved TFs were identified for microglia functions such as SPI1 and IRF8 (Supplementary Data **13**)  Supplementary Data 13
Genes (25): SUB1, ST18, CSDE1, ELF1, NFE2L2, KLF6, NR4A2, IKZF1, ZFP36L1, ATF4, FLI1, LITAF, SFPQ, ZFHX3, FOS, SON, ELK3, NFIA, IRF8, MEF2C, ZEB2, NR4A1, ZFP36L2, HMGB1, MEF2A

Column: 41467_2022_31388_MOESM16_ESM.xlsx-Mink-targetGene
Caption: conserved TFs were identified for microglia functions such as SPI1 and IRF8 (Supplementary Data **13**)  Supplementary Data 13
Genes (141): RDX, SMDT1, RPL36AL, LPXN, NDFIP1, NR3C1, ZRANB2, COPA, LAP3, PLXDC2, CAPZB, SRRM2, ATP6V0D1, TLN1, TMED2, C1QB, P4HB, SLC38A2, MSN, CD14, NDUFS4, ZFHX3, KLF6, RBM39, SORL1, EVL, MYL6, PPIB, UBE2L3, SEC11A, CADM2, NCF4, IRF8, SF3B1, KDELR1, ARGLU1, ENTPD1, TREM2, NEK6, COX7A2L, PRDX2, RNF13, NUCLEOLIN, SFPQ, SCARB2, NR4A2, PPP3CA, DPYSL2, FAM32A, ETFB, SERBP1, CANX, EPB41L2, ATP6AP2, P4HA1, EIF1, LAMP2, MEF2C, BTG2, PSMB4, CNPY3, PEA15, CYFIP1, NR4A1, PACSIN2, TGFBR2, ITM2C, TMTC2, NFE2L1, PHIP, PSAP, IFNGR1, ACAP2, MEF2A, IKZF1, FSCN1, AIF1, DDX39B, PCDH9, SKAP2, KPNB1, CDC42, MAT2B, CCT5, FLI1, CTTNBP2NL, SAT1, MYH9, DDIT4, PIK3AP1, SLC4A7, CAPZA1, ABR, TIMP2, MT-ND5, WASF2, COX4I1, ID2, ZFP36L2, PICALM, TCF4, EIF2S2, TECR, MFSD1, COX8A, GPX1, CALR, DOCK10, RPL26, PREX1, VCP, GAPDH, B2M, ATP8A1, PSMA6, APOE, MAT2A, RTN4, CTSC, RB1, CHCHD2, PNISR, RABAC1, SEC11C, TBXAS1, C3, MTDH, GALNT1, GMFG, LMAN1, CD83, OSTF1, TMEM147, RPL12, SAMD12, FRMD5, TMEM131, TMED9, PMEPA1, SLC8A1, EIF4G2

Column: 41467_2022_31388_MOESM16_ESM.xlsx-Hedgehog-regulatoryGene
Caption: conserved TFs were identified for microglia functions such as SPI1 and IRF8 (Supplementary Data **13**)  Supplementary Data 13
Genes (7): MEF2C, SON, ELF1, IRF8, NFIA, ZFP36L1, ZEB2

Column: 41467_2022_31388_MOESM16_ESM.xlsx-Hedgehog-targetGene
Caption: conserved TFs were identified for microglia functions such as SPI1 and IRF8 (Supplementary Data **13**)  Supplementary Data 13
Genes (57): WASF2, MAP7D3, GNB1, SLC9A9, USP9X, RPS11, KLF3, PTPRC, PA2G4, RAB31, CADM2, APP, ADD3, TUBB4B, UBXN4, ATP6V0D1, SELPLG, CTSB, PREX1, ATP6V1G1, SUB1, RGS10, SERBP1, EIF3K, MEF2C, ZFP36L1, MATR3, SLC3A2, VAV3, INPP5D, CD180, RPL35A, SORL1, TMTC2, PPP1R12A, NUCKS1, PAFAH1B1, OSTC, RABEP1, BRI3, PCDH9, SAT1, OAZ1, UBC, COPA, ZFHX3, DPYSL2, LPXN, ZEB2, PLXDC2, G3BP2, BLNK, ATP2B1, MERTK, RAD21, SMAP2, RPL5

Column: 41467_2022_31388_MOESM16_ESM.xlsx-Turtle-regulatoryGene
Caption: conserved TFs were identified for microglia functions such as SPI1 and IRF8 (Supplementary Data **13**)  Supplementary Data 13
Genes (27): HMGB1, ZFP36L1, SUB1, ATF4, NFIA, MEF2A, FOSB, SON, SPI1, JUN, IRF8, KLF6, ZEB2, YBX1, ZFP36L2, PLEK, SFPQ, CSDE1, EGR1, NR4A1, MEF2C, CNBP, FLI1, FOS, NR4A2, ELF1, MAF

Column: 41467_2022_31388_MOESM16_ESM.xlsx-Turtle-targetGene
Caption: conserved TFs were identified for microglia functions such as SPI1 and IRF8 (Supplementary Data **13**)  Supplementary Data 13
Genes (401): MCL1, RPL18A, HSPA8, SRSF5, SKIL, ACAP2, SAMSN1, VAPA, PRR13, BCAP31, YWHAB, ERP29, PPIA, SERBP1, SIPA1, RAB8B, EVI2A, FCER1G, SRSF10, PTPRC, P4HA1, DDX5, HSPA5, OSTF1, CIRSR, RPL36AL, CHCHD2, G3BP1, NUCLEOLIN, GLUL, SOD1, SRSF11, GNG5, PEA15, MTDH, CTSB, CLTA, RPL5, NDUFB9, GGNBP2, C1QB, RPS18, PPT1, MBNL1, PPP1R9A, DNAJA1, GAPDH, SF1, PTMA, CTSS, ATP1B1, ARL6IP1, SRSF3, RPL26, PNRC2, SPRED1, SNW1, CAPZA2, RPS26, RAB31, DUSP6, SLC7A8, RNF13, SAT1, C1QC, KLF6, ELF1, TM9SF3, RPL36, SSR2, NR4A1, TMEM60, GABARAPL2, HSP90B1, SMDT1, FAM120A, UBB, VPS29, NDFIP1, CYBA, CD83, VCP, ACTB, SDF4, ARID4A, FAU, ZFAND5, FUS, COTL1, NCKAP1L, ARF4, ATP1A1, MYCBP2, HNRNPA2B1, RPL10A, EEF1D, NPM1, JAK1, ATP6V1G1, PRKCB, HNRNPL, ATP2B1, PABPC1, QKI, NDUFB4, HSPD1, ACTR2, HNRNPH1, RPS5, SSR4, PPIB, CCT2, APBB1IP, RBPJ, SYF2, CADM2, SLC38A2, BRD2, PTPN6, RPL22, SPCS1, ARPC5L, ODC1, TYROBP, IFNGR1, HMGB1, NAGA, TAGAP, ARGLU1, TNFAIP8, PDAP1, LITAF, NDUFA8, NR4A2, KLF2, CALM2, GM2A, TSC22D3, MYH9, COX6C, HNRNPM, RSRC2, KCTD12, GPX1, TNRC6A, SPCS2, SSR3, EIF4E, ADD3, CLIC1, HSP90AB1, P2RY13, BIN1, GNS, LAMP1, INPP5D, DOCK8, CTSZ, BZW1, DYNC1I2, ATP6V0B, PTTG1IP, ACTG1, FSCN1, LIPA, PSMD7, SNX2, RAB14, ATF4, PSENEN, NFKBIA, CCT8, NDUFB10, ARPC5, SFPQ, PSMB4, ZFR, NUCKS1, RBM25, WDR1, PLEKHO1, EIF4H, GRB2, SDF2L1, PPP2CA, RPL11, SUCLG1, CANX, ATP6AP2, TMEM50A, TIMP2, ZRANB2, EIF3H, SDHB, SF3B1, SRRM2, ALOX5AP, RPL31, RPS8, SERINC3, SKP1, HNRNPU, LYN, SKAP2, RPS27, PPIG, RPS23, CWC15, NDUFS8, RPS3A, RHOA, DDX17, PA2G4, CLTC, NPC2, VDAC1, MEF2A, SDCBP, TBCB, RPS20, PPP1CA, PDIA3, BCLAF1, DDIT4, UBXN4, MARCKS, ARHGDIB, RPS6, TIA1, TUBB, YBX1, PTP4A2, KMT2E, PPP3CA, PCNA, AFTPH, RPN2, PAPOLA, CSTB, MTSS1, EIF5B, HINT1, PIAS1, AHSA1, CCDC88A, RPLP1, PTAFR, JUN, TALDO1, PRPF40A, PSMC2, NDUFA13, EGR1, IKZF1, TMEM59, ARPC1B, TUBB4B, IVNS1ABP, MAT2B, LY86, DDX39B, NDUFA12, SEC61B, ITGB1, EIF5, TMCO1, MSN, CTNNB1, PLEK, DNAJB1, ACTR3, VDAC2, PCMT1, ATRX, RAN, TXNIP, IRF8, KLF3, SEMA4D, CCT5, CSF1R, RPL27, THOC2, PFDN2, RBX1, RAB7A, CYFIP1, CCND1, PEPD, BRI3, U2SURP, VAV3, SMARCE1, YWHAE, PNRC1, P2RY12, SRSF7, CCT4, NDUFA11, RGS10, CACYBP, GOLGB1, DAZAP2, RAB2A, WASF2, PLD4, RPS15, RAC1, PAK2, CD63, RPL37A, DHRS7, SRI, DYNLL1, SUMO1, SMAP2, SNX5, EEF1B2, CTSC, MDH1, CFL1, HEXB, SERP1, SERF2, NOP10, RPL13A, MACF1, HSBP1, GTF2B, COX7A2L, EIF3E, DUSP1, EIF3D, EIF4A3, MAT2A, MAF, TGFBR2, RPS13, OS9, GNAI2, ARPC2, ZCRB1, PSMB1, OAZ1, M6PR, SLCO2B1, RGS1, GRN, SLC1A3, GADD45B, SEC62, PDIA4, RPLP2, CAPZB, PNN, LMO2, PAIP2, PPP1R12A, TM9SF2, RGS2, AIF1, LAPTM5, RPL3, PSMA7, EIF3K, COPS2, HNRNPD, GNAS, RBM5, PNISR, TCF4, PSMA6, PRPF38B, RRBP1, SLC25A3, APOE, DAD1, PDIA6, UBL3, BTG1, PUM2, CDC42, LAP3, ARHGDIA, RTF1, TMBIM6, TPM3, SH3BGRL, SRRM1, EIF1B, DOCK4, FAM32A, CNDP2, RPS27A, BTG2, RPL12, CD74, DDX3X, SUB1, ZFP36L1, RPL8

Column: 41467_2022_31388_MOESM16_ESM.xlsx-Lizard-regulatoryGene
Caption: conserved TFs were identified for microglia functions such as SPI1 and IRF8 (Supplementary Data **13**)  Supplementary Data 13
Genes (24): FOSB, CSDE1, SUB1, SFPQ, NFE2L2, BCLAF1, PLEK, SPI1, MEF2C, KLF6, CCDC88A, FOS, ZNF706, IRF8, MEF2A, TAX1BP1, JUN, ZFP36L2, IKZF1, ZEB2, NR4A1, NR4A2, ATF4, HMGB1

Column: 41467_2022_31388_MOESM16_ESM.xlsx-Lizard-targetGene
Caption: conserved TFs were identified for microglia functions such as SPI1 and IRF8 (Supplementary Data **13**)  Supplementary Data 13
Genes (415): RPS20, P2RY12, G3BP1, ZCRB1, RPL36, JUND, RPL3, HNRNPH1, FMNL1, ELMO1, TAGAP, TLN1, SEC11A, CD63, ATP6V0B, NR4A1, FCER1G, CNPY3, TBXAS1, SLC3A2, CCT4, BRI3, IRF2BP2, LMAN1, EIF3K, PYCARD, RPN1, RPS10, SMAP2, TM9SF3, RAN, ZFHX3, ZNF706, PPP1R12A, COX7A2L, SF1, NDFIP1, TSPAN3, C1QB, GNG5, ODC1, RPL35A, CD83, DOCK4, PPIB, HNRNPD, RPS27A, DNAJB1, PTPN6, RSRC2, CREG1, SDHB, SEC62, RPL8, TCF25, ZFAND5, RBM5, PDIA4, TPM3, PACSIN2, RNF13, ENTPD1, UQCRB, SPCS2, SRSF5, TXNIP, TMEM60, IL6R, ZFP36L2, UBB, MEF2A, DYNLL1, HSPA8, NDUFA8, NUCLEOLIN, ERP29, SNX3, IK, YPEL5, CCDC47, BTG2, PDAP1, P4HA1, RPS5, RPL12, COX6C, CANX, AXL, EIF1B, PCNA, ID2, CTSZ, LRP10, MTSS1, RNASEH2B, ZFR, ITGB1, PRPF38B, UBXN4, HSPD1, YWHAG, CLTC, EIF3E, TALDO1, LGMN, DDX17, MTPN, SERP1, PEPD, EIF5, PICALM, ARID4A, SSR4, RAB14, RBM39, PHIP, ITM2B, RPS27, TIA1, TMEM131, RPL11, EIF4E, SLC25A3, CYBB, CSTB, FAM32A, BLNK, PABPC1, EIF5B, RPS26, RPS6, TPT1, INPP5D, RPL13A, MSN, EIF4H, PPIA, WDR1, TMEM59, PSMB4, SRSF10, FAU, P2RY13, ABR, RAB7A, SUMO1, RAB31, ARHGDIB, SOD1, ELF1, RPS8, PSMC5, BLOC1S1, GM2A, SALL1, PPT1, MEF2C, SF3B1, PSMD7, ARPC2, MAT2B, EEF1B2, SRRM1, ATP6AP2, OSTC, UNC93B1, CCT8, LYN, SRSF3, HAVCR2, CLTA, PNRC1, ATP2B1, NDUFB10, GRN, ETFB, KCTD12, GPR34, IVNS1ABP, TRAM1, P4HB, UBC, PPIG, CSDE1, NDUFB4, CCT2, RBM25, IER3, ATP1B1, RIN2, PCMT1, NFE2L2, CTSC, DYNC1I2, PSMC2, EIF3J, SUB1, SDF2L1, PPP3CA, CYFIP1, MARCKS, SNW1, SPRED1, BTG1, GADD45B, TMEM9B, RPL18, DOCK10, BZW1, IRF8, NPM1, TMBIM6, SRSF7, PLEK, IMMT, PPP1CA, U2SURP, LPCAT2, EIF1, COX4I1, TNRC6A, IFNGR1, NFKBIA, HNRNPA2B1, ALOX5AP, TMCO1, RPS3A, VDAC1, EIF3D, DDIT4, CTTNBP2NL, BRD2, TSPAN14, SMARCE1, SAT1, CD14, RPLP2, RPL22, PSMA7, CYBA, RGS10, LASP1, RPS3, CFL1, MERTK, NDUFA11, SYF2, DOCK8, AHSA1, PAK2, VAV3, SRI, SFPQ, MYH9, PFDN5, SNX2, PRPF40A, WASF2, RPLP1, CTNNB1, CIRSR, DAZAP2, PSMB1, RPS13, ZEB2, ACTR3, MAT2A, RPS18, GTF2B, SRSF11, CALM2, SSR3, PSME1, KHDRBS1, PTPRC, HINT1, BIN1, NDUFA13, TREM2, THOC2, GALNT1, SERBP1, DDX3X, RPL31, MTDH, TBCB, PDIA6, ARGLU1, HSP90AB1, PAPOLA, G3BP2, EEF1D, AIF1, CORO1A, RPS4X, CLK1, PA2G4, IKZF1, EIF4A3, KPNB1, ARPC5L, PNN, RPL35, RAB8B, SDCBP, PSMA6, HSP90B1, GAPDH, SDF4, OSTF1, ARHGDIA, ARPC1B, RDX, NDUFB11, RPS17, COPS2, RPN2, NDUFA12, ZFAND6, BIN2, CSF1R, RAP1A, SNX5, RPL18A, SAMSN1, TNFAIP8, CYRIB, MDH1, NR4A2, ARF1, FKBP5, CWC15, PEA15, RGS2, GGNBP2, SEC61B, EEA1, NDUFB7, GPX1, ATP1A1, TRA2B, PTP4A2, ADCY7, RPL27, TMED10, ITGB2, RAC1, TUBB, CYTH4, NDUFS7, MAPRE1, CNDP2, SKAP2, RPL32, NPC2, EIF2S2, EIF3F, PNISR, PNRC2, LMO2, RPL10A, ARF4, TSC22D3, TCF4, TMEM50A, LUC7L3, GLUL, PTBP1, MAP7D3, JAK1, SKP1, MYL6, GRB2, SCARB2, HSP90AA1, RPLP0, TMBIM4, PPP1R9A, VDAC2, ATF4, PPP2CA, KLF6, PSMB2, VCP, APBB1IP, MCL1, RBX1, JUN, REEP5, HMGB1, ASAH1, TIPE2, PTMA, LITAF, CD74, ADAM10, TM9SF2, HNRNPU, RPS9, CHCHD2, SH3BGRL, ATP6V1G1, DHRS7, COTL1, SRRM2, CD37, ARPC5, FUS, ATRX, GNAI2, DNAJA1, CD81, QKI, SLC7A7, SPI1
